Gene lists read by software from the paper's tables and supplementary files (Rummagene). Names were converted to human gene symbols, whatever the organism studied; row order is not kept.

Genes (18): WNT3, PPARA, GPD2, RNLS, BTN3A1, GPX1, GPC2, CD34, LRRC4C, BTN3A2, TSSK6, GPR25, CDK2, PSMA4, LCAT, KCNA4, SPACA3, CD55
Column: iovs-65-10-13.nxml-Table_1-Unnamed_0

Genes (30): CD34, BTN3A2, PSMA4, BLK, GPX1, WNT3, DLK1, ABI3BP, LRRC4C, IGF1R, GPR25, CD7, RNLS, GRK6, BTN3A1, DPP8, ACACA, SCP2, LCAT, DAG1, CDK2, PPARA, KCNA4, GPD2, ADAM17, GPC2, SPACA3, TSSK6, STK36, CD55
Column: iovs-65-10-13_s001.xlsx-Table_S3-Table_S3_Results_of_the_Mendelian_randomization_in_the_discovery_cohort

Genes (7): CD55, BLK, CD7, IGF1R, STK36, ACACA, GPD2
Column: iovs-65-10-13_s001.xlsx-Table_S4-Table_S4_Sensitivity_analysis_in_the_discovery_cohort

Genes (19): GPR25, CDK2, GPX1, GPC2, GPD2, PPARA, WNT3, BTN3A1, CD34, LRRC4C, CD55, IGF1R, SPACA3, PSMA4, RNLS, LCAT, BTN3A2, KCNA4, TSSK6
Column: iovs-65-10-13_s001.xlsx-Table_S5-Table_S5_Results_of_the_Mendelian_randomization_in_the_replication_cohort

Paper: PMC11314700
